Gene lists read by software from the paper's tables and supplementary files (Rummagene). Names were converted to human gene symbols, whatever the organism studied; row order is not kept.

Genes (325): PTGS1, QSOX1, GPR174, MST1, ACTG2, ALK, FOXP4, DHDH, CAPG, TMSB15B, GBE1, FZD1, EDA2R, FAM13A, CHGB, CCDC92, MCM3, SASH3, MTUS1, APOLD1, SYNGR3, SLC4A11, IGFBP4, MEX3B, MYBPC1, MYO1G, CCN1, IQGAP2, KHDRBS3, PCDH12, PFKFB3, TREM2, RASSF2, SMPX, ASB11, BLVRA, MARCHF1, CNTN4, DUSP26, ECRG4, ATP1A1, TYSND1, RGS19, PLA2G6, RBM38, LMOD2, AQP9, KLHL34, CORO1C, PSTPIP1, DPP8, PIK3C2B, LIMK1, POMGNT2, MAP3K6, VWA1, COTL1, UQCR11, COA8, ASS1, DCSTAMP, NME5, ADAMTS20, CBY1, CSRP1, STXBP5L, S100A11, CARHSP1, AGBL1, C7, CD48, GTSE1, MTMR7, GPR65, ATP6V1G3, REEP6, EGLN3, ZBTB47, DYRK3, EYA1, ACTN1, NPR2, MICU3, PGM3, NPNT, ANGPT1, HAS2, TFPI2, ST8SIA2, LDLRAD3, ZFAND2A, AIFM2, LMO2, MYOT, AQP1, HSPB3, CCL21, ARPC1B, NETO2, CAMK1D, SLC37A1, MYADML2, ZFP36L1, PITX2, SOD3, SAMSN1, LAPTM5, TNC, HDDC2, MYL12A, CDR2, ULK1, GAPDH, SCG2, NUDT1, SBK2, CLCN4, IL15, ATOH8, CNN2, WDR86, JUN, MGP, PPP1R3C, CCR7, IRAG2, MYLK, JAK3, BIN2, TTC7A, MSANTD3, MYO1F, ST3GAL6, ARF1, TAGLN, ABCC1, HHEX, C1QB, PLOD2, BTG2, SPI1, MYL10, TMEM127, IKZF3, PLPPR5, TPM1, IL33R, ADD2, RBP7, MAPKAPK3, GADD45B, PATL2, CMIP, IL13RA1, AMY1A, MPP7, SGPL1, SEPTIN12, PLXNC1, GRAPL, IL2RG, PPM1A, CSF3R, POLE, GMIP, GATM, EGR1, NFKBIZ, MYBPHL, CSF1, CD74, FHL1, TPPP3, MTHFD2, LMOD1, TLCD1, EDN2, KLF6, MYH11, ARL4C, LRRN1, TBC1D19, NET1, CD164L2, DDX1, GLB1L, UROS, SOCS3, S100B, ONECUT3, JCHAIN, TKT, GCN1, KL, CSRP2, HIF1A, MYL6, ARHGEF17, ARHGAP15, TMEM158, GPX1, ATG10, RUNX1, TPP1, UBE2QL1, C1QC, ADCY7, PLIN1, TMTC1, LTA4H, SNTB1, TMEM123, THEMIS2, MCAM, CA12, AMPD2, BICD2, PTK2B, PTPN6, IRF8, ACTA2, CCDC88C, FRMD3, LRRC49, LAMA1, DUSP29, DOK1, RHOG, UBAP2, ACOT13, ITGA2B, ENKD1, GPR183, TPM2, EEF2K, RARRES2, BFSP1, ADCY6, ASB18, CCR5, CCR2, LDHA, COL1A1, FOS, SH3BGRL, SLC4A1, MGARP, DAG1, SCN4B, CADM3, PRKN, APBB1, CD200R1, GSTT1, SERPINF2, LIMD2, NOD1, FGFRL1, KCNE3, COL12A1, PIK3R5, PLXNA4, SLIT3, TOP2A, CTSS, UCHL1, C1QA, ALDOC, ANXA1, IFI30, DOCK8, UBE2C, TUBB6, KCNT1, TNNI1, MCM2, LYN, MYH7B, CIB2, ETFRF1, SREBF1, PLPPR4, KLHL38, MYOZ2, SMC2, NFKB2, MARCO, C12orf75, GLS2, ACTC1, C18orf21, RARRES1, DUSP14, SINHCAF, CYBB, HK2, LAMP3, ITGA8, HOXA11, P4HA3, MB, CKB, RUNX3, FABP3, CEP78, SUSD1, PLD4, GRN, NR4A2, TTC24, FABP4, ALDH5A1, KLF9, IKZF1, CD80, VEGFD, KLHL30, SNCAIP, CILP, PLN, LMNB1, AGPAT2, IL1RAPL2, GYS1, PTPRC
Column: 12864_2022_8538_MOESM1_ESM.xlsx-Table_S7-Unnamed_1
Caption: Transcriptomic data were obtained from the BM and AF of **1**  Additional file 1

Genes (1498): KPNA5, NISCH, MEGF10, ZP1, EDA2R, TNC, DSTN, HGSNAT, MICU3, ACER2, FNDC5, EFNB2, CDC42BPB, MANEA, WWC2, CYP7B1, SERPINF2, VAMP1, ANKRD29, TTC8, SCN1A, P2RX1, GNAQ, ALDH1A3, LSAMP, NEXN, MBL2, TEAD1, VPS13D, C8A, SKI, RPS6KA3, ATP5MF, IL1R1, VTN, GALNT2, VPS13C, SYNJ1, FNDC4, ABHD2, BICC1, ANTXR1, COX5A, DYNC1LI2, CHKA, FBN2, DENND5A, SREK1, ZZZ3, SLC31A2, TBC1D8B, SPINK5, FZD4, FGFR3, YTHDC2, ZNF407, ULK1, STOML3, BIN1, ACKR4, ATP6V1C2, VAMP3, CMTM4, TRIO, IFFO2, MBD5, PHIP, IFIH1, SCN4A, GABARAPL1, S100A6, ETNK1, DBNDD2, CCDC82, USF3, MMP16, MICOS13, ADAM22, MPDZ, SDHAF2, C11orf87, SNX9, PDGFRA, LEPR, CPXM1, CEP57L1, HDGF, SGPP1, PTPN11, CLOCK, SCNN1A, ADGRD1, PGAP2, ZNF106, TRRAP, PYCR1, DCLK3, SLC15A2, ARID4A, NDUFA2, DDHD1, TUBB6, ZNF518B, ASPN, DCP2, AASDH, RB1CC1, WAPL, ACSF2, SREBF1, LYSET, MSL2, WBP1L, SNTB1, DOCK4, PXDN, ACTR10, CCL4, RPRD1A, APAF1, PLPP4, KMO, STOX2, CRHBP, SOST, MCOLN2, ADCY7, GPR137C, NELL2, ANK2, PCNX1, FBLN5, MCTP1, KBTBD8, LMBRD2, PRKCE, PFDN5, WNT11, NPC1, COL20A1, GNPNAT1, RICTOR, BARX2, PSAP, FAM168B, ADAMTSL2, LRIG3, WASL, RNF122, ARL13B, S100A11, CHST7, PTPN1, LRP4, UBB, ROR2, C1QL2, ADORA2B, LPAR1, BANF1, DCSTAMP, PLCB2, SIX4, TMEM164, EIF3A, TMTC4, GPRIN3, ATRX, CCDC3, CCDC117, CDCP1, KIF9, ELL2, USP38, CRISPLD2, PPP1R26, ZCCHC2, FABP1, LGR5, KCTD1, MID1, ITSN1, BCO1, PRTG, LSM6, TBC1D8, ZEB1, TIMM10, ABHD17B, RNF20, HYAL3, MAPK9, DIPK2A, SLC2A9, CDK19, EGR2, RECK, SHROOM2, HEPH, ZNRF3, MYSM1, DUSP8, PPP3CB, VIPR1, TASOR, LBH, UBR1, UCHL3, DOCK10, SBK2, SP4, WTIP, ACOT8, MAML2, SLAIN2, MPP1, MMP23B, SPATA6, CRMP1, PROZ, CREB3L3, MYO6, HELT, COXFA4, ACBD5, HSF2BP, NME4, SMIM14, NLN, VCPIP1, ALAS1, PIEZO2, PI4KA, SLCO4A1, RERG, ANXA6, SLC2A13, ASAP2, PTP4A3, ONECUT3, ARB2A, KDM5A, LGALS8, SLC26A5, LRIG2, MCC, NUCKS1, LCAT, MED13L, PDE10A, PDXDC1, ATP5MK, DHX29, KAT6A, SYNE3, YTHDC1, GCC2, SVEP1, SCUBE2, IL2RA, GRAMD2B, SPON2, ADTRP, CCSER2, RPS6KL1, LIN54, SFT2D2, MINAR1, STON1, CREM, SFRP2, SEC61G, RPS21, ZFC3H1, CARD11, HAUS6, MGAT4A, SLC16A5, ARAP2, ZNF292, ELOVL6, MECP2, JPT1, L3MBTL3, SERPINC1, HHIP, CCP110, KCTD21, LOXL2, ULK2, COX7B, HCK, VSTM2B, CHD9, C6, NRIP1, BCL2, MASP1, KCNK13, TDO2, HDAC4, TOMM7, PLEKHA5, MXRA8, KCNT2, GHR, KCNK5, ATPSCKMT, SH3PXD2A, TRAPPC8, C8B, ADAMTS8, CAND2, ACSM5, NDUFAB1, C1QTNF12, ANXA5, COL8A1, SCEL, UAP1, GNAL, FETUB, CPB2, GAN, CITED2, MFAP5, ARHGAP40, EPB41, COX7A2, RPS6KA6, TMEM258, SLC39A6, ERCC4, AMMECR1, RCOR1, ADGRG6, ACTN1, PDE5A, DOCK9, SGCA, POLG2, TGFBR3, TUFT1, ITGA4, WDR47, UBN2, BCAT1, LGALS3, FAP, JAK2, KNG1, PTS, DHCR24, CYBC1, GPAM, TMEM72, RSF1, TPMT, MMP2, SRXN1, FHIP2A, TENT5C, CBX7, CCDC50, PTPRJ, ATP5MC3, YAF2, HOXC10, CD99, GRB10, NARF, TRIM2, VWA1, EMP1, BTAF1, BTBD7, RNASEH2A, PCOLCE2, ATP11A, IPO8, RGN, MDN1, PTGER3, ROMO1, HAL, TRIM25, UQCR11, H6PD, CYP4V2, TNPO1, ESR1, DOCK3, SLC35F5, GRAMD4, NRXN1, USP6NL, TM4SF4, HLCS, PDGFA, PRDM16, MIGA1, SESN3, LPIN1, OPA1, RAB11FIP1, MT-ND6, UPB1, CLMP, BTBD9, FAM219A, NFATC1, DENND4C, HECW2, AGO2, GRXCR1, KITLG, BLTP3B, ORM1, GFOD1, CHLSN, SMCO4, G2E3, ACER3, SLC17A9, CASP8AP2, ATMIN, SETBP1, MAF, RPS6KA5, CRBN, PFDN1, BACH2, RELN, GTF3C4, THSD4, DEPTOR, SBNO1, CNTN1, ATP5F1D, TREM2, SLC6A4, HIC2, VAPA, GSTZ1, PIKFYVE, CTBS, FLRT2, NPAS3, RFX2, NUAK2, ABI2, PELO, CHRDL1, SMARCA2, HTT, PDXK, ZNF488, SLC44A1, TSPO, RIF1, PSPH, EHD4, JMJD1C, BMF, USP13, COX7C, CYP2U1, PROC, FGG, ASXL3, ZCCHC24, RAB30, EVC2, ZNF236, NFATC3, PRDX6, EAF2, GPR155, UCHL1, PANX1, JMY, OGFRL1, ZBED4, ABHD14B, COBLL1, PAPSS2, ZBTB44, HSPB1, FER, FGD6, TBL1XR1, ST8SIA4, FANCD2, AKAP9, CDH1, NADK, PSMA7, IQGAP1, ARID4B, ATOX1, TMEM67, NUP210, PODN, DUSP4, RAB11FIP2, ART1, BBX, SYK, ID1, CAMSAP1, BNIP3L, PPP1R9A, TK2, PCNX2, IDUA, PCBD1, HECTD1, DIP2C, SNRK, DPYS, FNDC1, TLR5, SLC26A4, TRPC3, PTPN21, TRANK1, NPC2, SLC25A1, SLC16A3, HELZ, THSD1, TMEM35B, FAM180B, MAFB, CCDC88A, MGP, FGD4, EPDR1, SYT9, FBLN1, CDC42BPA, BMPR1A, EFCAB14, CDS1, ZNF654, USP3, DGKQ, SEMA3C, SRA1, CDK14, COL14A1, ITGA2, SLC40A1, KAT6B, DOT1L, UBE2M, PRDM10, SEL1L, UBR5, NCOA2, SLC24A4, ADAMTS5, PLEKHN1, TLCD1, FIGN, CSTA, SLC1A2, SLC22A16, APCDD1L, FBXO30, FST, RSU1, ITIH5, SEC16A, LATS1, FHL1, RIC1, SBF2, MIDEAS, HOMER2, ALDOC, IGFALS, ZBTB33, CD44, NFXL1, MPP7, INHBC, HAGH, TFEC, TRPC6, RCAN1, RUVBL2, DLG1, RPL38, IGF2R, DOCK2, ADAMTS12, SLC22A23, TAGLN2, C7, ADIPOQ, ANGPT2, FGA, KATNIP, RCBTB2, FOXG1, COLEC12, DPY19L3, PDE1C, CARF, FAR2, SGTB, TSHZ1, OSBPL3, TLR7, UBA5, BCR, ARMH1, FBLN7, SEC24B, CHRD, USPL1, OLFML1, CYTH3, SORCS2, SLC7A2, TRIP11, HERC2, SINHCAF, SERPIND1, TRPC1, CNKSR1, SMG1, SLC4A7, TET2, CBLB, UQCRHL, THBS2, EDN2, HACD1, SLC44A5, RFC1, GMPPA, COX17, DIP2B, HGF, LRRC17, RAB3C, DOCK11, MRPL18, APBA1, GPC3, EVC, PLEKHA8, BEND7, PPFIBP2, MGST2, NAA25, LOXL3, CREBRF, PLCXD3, APBB1, CLDN2, AFF4, DISP1, TIAM1, WNT16, THYN1, FAM184A, TAGLN, DGAT2, SMAD9, SPON1, PRSS23, NHS, NRP1, QSOX2, KIF21A, SLC41A3, PARG, KCNC2, HTRA3, OGA, CHST11, PRDM2, NRSN1, PGM3, ERCC6, KIF5B, MIOS, PSEN1, NFATC2, GLIPR2, LRP12, ERBIN, FTO, TMEM86A, CAT, XKR4, TNKS2, DLC1, MTARC1, GALNT15, CAPN5, SENP7, HSPE1, KLF7, MKX, USP14, MITF, SUCO, WNT5A, POSTN, CFI, LMLN, TGFB1, CXCL12, CHIA, THRSP, PIK3CA, ANOS1, DENND5B, HOXA13, PDK2, PTAR1, TENM2, ARVCF, ANKRD50, TMEM135, RBX1, UQCR10, MT4, LGALS2, RPL36, MIB1, SOD3, CAPN7, STX2, DOCK8, FAM107B, NEO1, TMTC2, EZR, STMP1, P2RY14, SEMA3A, RFX7, NOCT, CBY1, PPP1R3D, KMT2C, HMGCS2, STAM2, ELMOD2, FBN1, FAF1, NRARP, SPPL2C, MDH2, ALDOB, REPS2, RBM33, ITPR2, SLC25A19, TAP1, GARRE1, DDR1, GPR34, CIDEA, NBAS, OGN, POLR2K, FNIP2, NEDD9, ZBTB5, FOXN3, CDON, RHBDF1, BDP1, ZNF395, SIPA1L2, ZNF507, PCMTD1, ZNF618, KRT24, TUBA1A, PCNX4, DGKE, FGF18, CLIC2, SLF2, PLXDC2, AOX1, SKIL, GNLY, ERO1A, SLC16A7, ANGPTL2, AGMO, KIF3A, TMEM37, ZNF827, RSPO2, TNFSF10, RPL36AL, POR, TUT4, TLL1, VPS39, TUBB2B, AMPD3, KIF16B, ALS2, ITIH2, ARHGAP5, PNPLA8, MEMO1, PTPRS, CMTR1, RNH1, ATP10D, GC, ME3, FMOD, CAPN6, SYNDIG1L, DPY19L4, NSD3, CKB, CC2D2A, FAM91A1, ZFHX4, WDFY3, PLCB1, PLIN2, STRN, SLC38A3, ANKRD27, LMNA, TNRC6C, TC2N, MAN1B1, MAPK8IP1, PSME3IP1, NTN1, STRN3, IL17RA, RAB7B, NRK, TTC39B, PLCG2, SERPINA10, SIGIRR, MSX1, PPP1R16B, UGP2, PIGX, PROKR1, GPX8, ACTA2, ANKRD46, SUB1, DYNLT1, FOXN2, CAPG, FOXP2, FGFR2, DNMT3A, PARK7, HPGD, SORD, FHOD3, MADD, B3GALNT1, S100A12, TUT7, CYP11A1, LCORL, COL18A1, SCG5, HPD, WWC3, CUL4B, PDE7B, MT-ND3, OAF, WT1, SNRPF, ZNF462, TSC22D4, GYPC, ZMIZ1, UBXN2B, TTC17, KCNQ3, PDZD2, GAB3, NDUFB8, SLCO1A2, ATP7A, TAGAP, ABCB7, ARHGAP18, FABP7, TTC39C, MAN2A1, NR0B2, MEF2C, VIRMA, INHBB, TLN2, TCF20, AHSG, TBC1D5, TMOD3, KLF12, UBE2R2, TIMP4, ZNF644, ADAMTS4, JUP, TRIM23, XPNPEP2, PPFIA1, ATR, DSP, CIB4, ZBTB34, ALYREF, PON1, MICAL3, CRAMP1, UBE2H, EIF2AK3, DES, SALL1, C6orf62, PPM1K, AGT, CSF3R, DAAM2, PAPOLB, C2CD2L, TXN, PGK2, JAG2, PRKAR2A, DYRK1A, ESYT2, CYP3A5, SMURF1, CMTM6, FBXO11, GLI3, BRD1, RASGEF1C, LRBA, RNASEK, NF1, TOLLIP, SNRPD1, CNN2, ABCC9, CDKN1A, POLK, TFPI, EPHX4, CYBRD1, SASH1, CCDC85C, OST4, MAP2K2, GAPDH, CGNL1, ZDHHC15, APOA4, PGM2L1, VAT1, CNP, NFIX, ACAT2, BICRAL, UBAP1, PDLIM1, IRS4, TBC1D14, TMEM106B, KCNN3, SLIRP, WNT4, EEA1, HOXA10, CAPN3, RXFP1, EBF2, ZDHHC8, SLC16A10, ARFGEF2, NEBL, PCSK5, PIGR, MIGA2, WIPF3, SKIC3, TBC1D2B, KDM1B, ARL4C, ITGAV, SRD5A1, PKIG, HEATR5B, NOG, NR2F1, A1CF, FADS2, ZNF831, EP400, SCAMP1, INPP4B, POMT2, PPFIA2, PSME4, PEAK1, KCNB2, LAMTOR2, ARNT2, HSPA12A, RNF19A, SPRY3, FAXC, BAZ2B, XRN1, PSMA5, KDSR, F2, CPZ, ANGPTL4, IGFBP2, OSBPL6, CMTR2, ATAD2B, UPP1, PRKAG2, ATRNL1, CAMSAP2, CD86, YWHAH, RMND5A, GPC4, ELOVL1, ANTXR2, UCK2, FAM171B, CDK17, BLTP1, ST8SIA6, MSRB3, DCBLD2, C4orf46, MMP7, ACSBG1, KDM4B, DDX3X, MMGT1, LRIG1, ISLR, ERC1, MAT1A, CERS6, CAMK2D, RAB3GAP2, EIF2AK4, UROC1, KBTBD11, BBS9, ASS1, LTN1, TAT, LRCH3, CSTPP1, R3HCC1, ABCC4, RGS1, IGFBP1, PDE1A, WDR86, CD109, RASGRF2, SYNM, B3GNT5, PRKAA1, ENGASE, SLC1A6, AREL1, RAPH1, NBEA, ATXN7L1, PLCE1, SNX13, ABCC5, UGT1A1, EPAS1, SERAC1, DDX46, SPARCL1, SMCHD1, GALNT10, AGL, SECISBP2L, RBP7, RPS29, PHLPP2, AASS, EXT2, KCNE3, ARHGEF28, GNG10, CENPP, GFRA2, HSP90AA1, MAP3K1, NDUFB9, KIF13B, SCTR, HDAC10, NAV3, SUPT7L, SLC6A6, TWIST2, TBC1D32, SLC23A2, GAREM1, ACOX1, RNF19B, FTCD, ST3GAL5, LPIN2, BRICD5, ARHGAP42, POU2F1, QPCT, RNF139, DENND3, NCEH1, TSHZ3, VIPR2, RASL11A, CREB3L2, R3HDML, DNAAF9, MOB1B, MT-ND2, FAM13B, MAPK4, CNKSR2, CYFIP2, SNX29, MOCOS, CRIP1, FARSB, LNPEP, MAP1B, SLC38A4, ZFYVE26, ARID2, NDUFA1, RHOJ, SAMD12, TNKS, LIFR, NKIRAS1, RIN2, RBM38, TRAK2, MAB21L2, PKN2, PDP2, SIK2, CCDC186, STXBP4, ZCCHC14, TESK2, FXYD6, ARL9, NTSR1, KCTD12, DUSP14, LETMD1, NCF2, FAH, SLC39A13, F9, TMEM255A, POLR3A, USP24, PDS5B, PARVB, CCL17, FAT4, NCOA7, LASP1, MICAL2, VASH1, SEMA4D, PATL2, FOXP1, RPL29, MLXIP, ENPP6, RNF170, FJX1, CMKLR2, TPCN1, MARCHF1, VPS13A, TRIM33, LRP2, GOLGA1, KIF7, FREM2, TJP1, SOCS3, ATXN7, GNAI1, TBX18, IRAG1, ZNF451, GRIP2, PPFIBP1, SAMD8, TNFRSF6B, KCNMA1, PDE4B, MAP3K8, RLF, CA8, TTR, ISCU, SLC12A2, MROH1, ZC4H2, ARRDC4, EPHA3, HERC1, SEPTIN11, PLEKHM3, HS3ST3A1, TRAPPC9, SYNE2, CALHM5, USP31, ZBTB11, NEGR1, HTATSF1, TRPM8, CEP85L, EPN2, ETV4, ABCA1, USP40, ARHGAP28, FOSL2, FNDC3B, ATP5ME, PMEPA1, SNX11, FCER1G, AGTR1, ABCD3, TRPS1, ACSL1, CPN1, GPRC5B, SHQ1, SH3RF1, NPM3, GPD1L, SETX, ELK4, ZBTB21, TNS3, GDA, DENND11, FGL1, PDS5A, CPAMD8, REV3L, CEP250, CDYL2, FBXO32, NECAB2, RADX, PGF, MAGI3, SPP2, ANKRD1, MT-CO2, C5, IFNGR1, XPO1, INO80D, RBPJ, PLSCR1, PLEKHH2, RREB1, ALB, RASA2, SCYL2, SELENOM, APOOL, BORCS6, YPEL1, TUBGCP5, PROS1, FEM1C, DNAJB4, UBE3C, NFIB, UQCRQ, IGF1R, PCIF1, TBX5, FERMT2, LMO2, RC3H2, GGH, ESRRG, PHLDB2, FYB1, SACS, AMIGO2, PKD2L2, NCOA3, TMCC3, ZBTB38, SUGP2, S100A10, HOXB3, AFF2, APOA1, METTL27, ARFGEF1, PAK3, COQ8A, RDX, LVRN, ATP13A3, PRDX1, TGFBRAP1, FGB, MGA, SLC4A4, UBASH3B, CEP89, SPIC, UCK1, ATP8A1, IFI27L2, TAL1, NFX1, PTCH1, F7, DMXL1, MTMR12, ASAP1, MAPK8IP3, CAPZB, PCM1, GPR63, TPP2, FRS2, TBC1D15, MT-CYB, CYP2W1, NSG2, GPATCH2L, CYP2D6, SIRT1, APOH, YES1, ST6GALNAC3, PGR, EBF3, LIPG, HLX, EPCAM, FNDC10, BMAL1, RHOC, PTPN14, PAH, CREB1, PPIP5K2, LATS2, DCP1A, OSBPL2, NKTR, CPEB4, AKAP11, PCK1, DST, RALGPS1, PSMB3, TRIM24, PCDH19, GNS, SYNPO2, ZMYND8, HOOK1, SCARA5, NAV2, OLFML2B, ATP5PF, TMED7, ITPKA, ZC3H12B, PLXNC1, LZTS3, LCLAT1, WASHC4, ATP9A, ZBTB37, NOX4, HBEGF, TPPP3, GDPD5, LAMA3, FAM199X, ITGA9, SCD, ST14, KIF26A, SLC60A2, WWTR1, CLMN, C1QBP, TIMM13, AHR, NFAT5, STEAP2, CLDN12, ATP11B, HABP2, FSD1L, ADGRL2, PORCN, CHL1, NLRC5, ZFP36L1, EPHA2, ZNF318, DGKH, AMBP, AGTR2, NALCN, EPS15L1, LETM1, ARF1, ARL14, GAS2L1, CPEB3, PPP1R17, TMEM71, KDM3B, WNT2, SH3BGRL3, KIF1A, HGD, BPHL, UBR2, GPCPD1, TNRC6B, HECTD4, PRR14L, ALDH6A1, LDHA, NBEAL1, ARID1B, GREM1, DICER1, LDHB, SH3D19, JADE2, NDUFS6, IPMK, ADGRA1, BTBD8, TLCD2, COA5, SLC22A5, RPL22, MARF1, GOLGA4, PDK1, ENTPD2, NECAB3, MYL9, MCTP2
Column: 12864_2022_8538_MOESM1_ESM.xlsx-Table_S10-Unnamed_1
Caption: Transcriptomic data were obtained from the BM and AF of **1**  Additional file 1

Paper: PMC9013108
